Gene lists read by software from the paper's tables and supplementary files (Rummagene). Names were converted to human gene symbols, whatever the organism studied; row order is not kept.

Genes (10): SOD1, DBI, ATP1A1, NDUFA2, COX7A2, PI4KB, SLC37A4, BHMT, AMBP, UQCRC1
Column: v1.xml-Table_2-Abbr

Genes (18): ADPRH, NDUFS3, GPT, COX7B, PI4KB, MCHR1, NDUFB11, AMBP, CBR1, LIAS, ZP3, UQCRQ, ALDOB, NDUFB1, BTF3, COX4I2, HPD, UBE4B
Column: v1.xml-Table_3-Gene_Abbrev

Paper: PMC3237964
